Paper: PMC3602036
Gene lists read by software from the paper's tables and supplementary files (Rummagene). Names were converted to human gene symbols, whatever the organism studied; row order is not kept.

Column: pone.0059229.s003.xlsx-SupplemmentalTable3-Symbol
Caption: five time points (0 h, 6 h, 12 h, 16 h and 24 h) (**Table S3**)  DE genes assigned by SOM analysis to clusters based on their expression trends regardless of their fold-change magnitudes along time points (0 h, 6 h, 12 h, 16 h and 24 h).(XLSX)  Click here for additional data file
Genes (690): AARS1 ACE ACTB ACTG1 ACVR1 ACVRL1 ADGRE1 ADM AHSA1 AIF1 AKAP12 ALDH8A1 ALOX5AP AMPD2 ANAPC11 ANG ANGPTL4 ANP32B ANXA1 ANXA11 ANXA4 ANXA7 AP2S1 APEX1 APOA5 APP ARF1 ARG1 ARG2 ARHGDIA ARHGEF11 ARHGEF28 ARID5A ARPC1B ARPC2 ARPP19 ARSA ATF3 ATF4 ATF5 ATOX1 ATP1A1 ATP1B1 ATP2A2 ATP5F1C ATP5MC2 ATP5MF ATP5PO ATP6V0B ATP6V0C ATP6V0E1 ATP6V1F ATP6V1G1 B2M BAG3 BANF1 BAZ2B BCAP31 BCKDK BIRC3 BLOC1S1 BNIP3 BOLA2B BPNT2 BRK1 BRPF3 BST2 BUB1B C1QB C1QC C3 CALM2 CAPG CAPNS1 CAPZB CCL2 CCL23 CCL3L1 CCL5 CCL8 CCM2 CCNH CCNL1 CCPG1 CCR1 CCT8 CD14 CD163 CD164 CD200R1 CD24 CD300C CD34 CD47 CD53 CD68 CD74 CD83 CD99 CDC42EP3 CDK4 CDKN1A CEBPA CFL1 CFLAR CHCHD5 CHMP2A CHMP2B CHST2 CISD2 CKB CLCN7 CLDN14 CLEC4E CLIC1 CMC1 CNDP2 COMMD9 COPS4 COTL1 COX17 COX4I1 COX5A COX5B COX6B1 COX6C COX7B COX7C COXFA4 CPPED1 CREG1 CRIP1 CRTC2 CRYBB3 CSDE1 CSF1 CSF2RB CSNK1A1 CSNK2B CSRNP1 CSRP1 CST3 CSTB CTSB CTSH CTSK CTSL CTSS CTSZ CUTA CXCL1 CXCL2 CXCL6 CYP4F3 CYP51A1 CYP7A1 CYRIB DBNL DDT DDX5 DENND2D DMXL2 DNAJA1 DNAJB1 DNAJC16 DRC2 DUSP1 DUSP2 DUSP5 DUSP6 DYNLL1 DYNLRB1 EDN1 EEF1A1 EEF1B2 EEF2 EFHD1 EFHD2 EGLN2 EGR1 EGR2 EI24 EIF1 EIF2S3 EIF3C EIF4A2 EIF4A3 EIF4EBP1 EIF5A ELMO1 EMILIN2 ENO1 ENOPH1 ENPP1 EPAS1 EPCAM EPS8 ERAP1 EXD1 EZR F11R FABP5 FAM162A FAU FBP1 FCER1G FCGR1A FCGR3B FCGRT FCN1 FCN2 FJX1 FKBP4 FLNA FLOT1 FMNL3 FOS FOSL2 FTH1 FTL FUCA1 FXYD5 G6PD GABARAP GABARAPL2 GANAB GAPDH GBA1 GBE1 GFRA3 GGA2 GGH GGTA1 GHITM GJA1 GK GLRX GNB2 GNB3 GNL1 GOLM1 GPD1 GPI GPX1 GRAMD2B GSN GSTO1 GSTP1 GTF2A2 H1-0 H1-10 H2AZ1 H3-3A H3C14 HADH HBEGF HCAR2 HCK HCST HELB HERC6 HERPUD1 HEXA HEXB HIGD1A HILPDA HLA-A HLA-B HLA-DMB HLA-DOA HLA-DQA1 HLA-DQA2 HLA-DQB1 HLA-DRA HLA-DRB1 HM13 HMGN2 HMOX1 HNRNPA1 HNRNPA2B1 HNRNPAB HNRNPC HNRNPDL HNRNPH2 HSBP1 HSD11B1 HSD17B14 HSP90AA1 HSP90AB1 HSP90B1 HSPA1A HSPA1B HSPA5 HSPA6 HSPA8 HSPB1 HSPE1 HSPH1 ICAM1 IDO1 IER3 IFI6 IFIT1 IFIT3 IFITM3 IGF2R IGLL5 IL10RB IL1A IL1B IL1RN IL3RA IL4R ILF2 INSIG1 IPO5 IRF2BPL IRF3 ISCA1 ISG15 ISOC1 ISYNA1 ITGA5 ITGB1 ITGB2 ITIH5 ITM2B IVNS1ABP JAGN1 JAK2 JPT1 JUN JUNB KBTBD11 KIAA1549 KLF4 LAMP1 LAMTOR1 LAPTM4A LAS1L LCN2 LCP1 LDHA LDHB LGALS9 LGMN LMAN1 LMO4 LRP10 LRPAP1 LRRC59 LRRFIP2 LSP1 LTB LYZ MAEA MAFB MAN2B1 MAP3K8 MAPK1 MAPKAPK2 MAPKAPK3 MAZ MBD3 MBOAT7 MDH2 METTL1 METTL9 MFAP1 MGAT1 MGST1 MICB MIF MMACHC MMP14 MMP7 MMP9 MORF4L2 MPC1 MPC2 MRC1 MRFAP1 MRPL28 MRPL40 MRPL52 MSMB MSMO1 MT-CO2 MT-CO3 MTSS2 MUC13 MX1 MYBPC3 MYL12B MYL6 NABP2 NAGK NARF NARS1 NCF4 NDEL1 NDRG1 NDUFA13 NDUFAB1 NDUFB2 NDUFB3 NDUFS2 NDUFV2 NFE2L2 NFIL3 NFKB1 NFKB2 NFKBIA NFKBID NFKBIZ NGDN NHERF1 NIBAN2 NKG7 NME2 NOL7 NPC2 NPM1 NT5C2 NTAN1 NUDC OAS1 OBSCN OLR1 OR11H1 OR5P3 OTULINL P2RX5 P4HB PABPN1 PAQR9 PARP12 PCMT1 PDIA3 PDIA4 PDLIM7 PFDN5 PFKL PGAM1 PGK1 PGK2 PGLS PGS1 PHF11 PHYH PIM1 PIM2 PKM PLA2G15 PLA2G2D PLAUR PLBD2 PLD3 PLEK PLEKHB2 PLEKHO1 PLIN2 PLK3 PLTP PMAIP1 PNP PNRC2 POLA1 POLB POLR2I POR PPBP PPIA PPIC PPM1G PPP1R11 PPP2CA PPP2R3C PRDX1 PRDX6 PRKAR1A PRKCQ PROCR PSMB1 PSMB10 PSMB4 PSMB5 PSMB6 PSMB7 PSMD6 PSME2 PTBP1 PTGES3 PTGR1 PTGS2 PTPN1 RAB11A RAB5C RAB7B RABAC1 RAF1 RAMP2 RAP1B RASSF4 RBM3 RBM38 RENBP RGS10 RGS2 RHOC RHOQ RIOK3 RNASE4 RNF128 RNF130 RNF181 RNF19B RPL15 RPL19 RPL22 RPL23 RPL24 RPL29 RPL34 RPL35 RPL36A RPL39 RPL4 RPL41 RPL5 RPL6 RPL9 RPLP0 RPLP1 RPS10 RPS12 RPS13 RPS16 RPS18 RPS19 RPS2 RPS23 RPS27 RPS27A RPS27L RPS5 RPS6 RPS7 RRAD RRAGC RTN4 S100A6 S100A8 S100A9 SARAF SAT2 SBDS SCARB2 SCPEP1 SDC2 SDCBP SDHB SDS SENP3 SERBP1 SERF2 SERPINI1 SFTPA1 SGK1 SH3BGRL3 SH3BP2 SLC10A3 SLC16A3 SLC25A3 SLC25A5 SLC25A6 SLC2A3 SLC44A2 SLC45A3 SLC46A2 SLC4A1 SLC61A1 SLPI SOD1 SOD2 SRGN SRSF2 SRSF5 SRSF6 SSR1 SSR4 STX10 STX11 STX4 STX7 SUMO1 SUMO2 SYNCRIP SYNE2 SYNJ2BP TAF10 TALDO1 TAP1 TATDN3 TBC1D1 TBC1D10A TBC1D20 TCIRG1 TCP1 TDRD10 TEX264 THAP2 TIAL1 TIMM8B TIMP1 TIMP2 TKT TLNRD1 TLR4 TM4SF19 TM6SF1 TMA7 TMBIM1 TMBIM6 TMCO1 TMED2 TMEM92 TNF TNFAIP6 TNFSF13 TNXB TOB1 TOMM6 TOP3B TPI1 TRAF3IP2 TRAPPC2 TRAPPC4 TRMT112 TSC22D1 TSFM TSPAN17 TSPAN31 TUBA1B TUBB TUBB4B TXN TXNL1 TXNRD1 UAP1 UBB UBE2D3 UBE2L6 UBE2Q1 UBL5 UBXN1 UCP2 UQCR10 UQCR11 UQCRC2 USF2 VAMP3 VAT1 VCP VDAC1 VDAC2 VDAC3 VEGFA VEGFB VIM VPS26C WARS1 WDR1 WDR88 WSB1 YBX1 YKT6 YWHAE YWHAH YWHAZ ZBTB1 ZC3H11A ZDHHC18 ZFAND2A ZFAND5 ZFP36L1 ZFP36L2 ZKSCAN8 ZNF664 ZPBP2
